Paper: PMC10933201
Gene lists read by software from the paper's tables and supplementary files (Rummagene). Names were converted to human gene symbols, whatever the organism studied; row order is not kept.

Column: 18_2024_5158_MOESM1_ESM.pdf-13-Unnamed_5
Genes (8): CCL22, CCL7, CCL25, CCL2, CCL20, CCL28, CCL26, CCL21
